Paper: PMC3193586
Gene lists read by software from the paper's tables and supplementary files (Rummagene). Names were converted to human gene symbols, whatever the organism studied; row order is not kept.

Column: v1.xml-TABLE_I-Atom_1; v1.xml-TABLE_III-Atom_TypeUnit
Genes (8): CTSG, GDF15, GPSM3, KRAS, OGN, RHAG, TBX5, TTR
